Paper: PMC4741569
Gene lists read by software from the paper's tables and supplementary files (Rummagene). Names were converted to human gene symbols, whatever the organism studied; row order is not kept.

Column: oncotarget-06-30803.nxml--Gene_symbol
Caption: WEE1 (WEE1 G2 checkpoint kinase) were only significantly increased in the KO group (Table **3**)  Naphthalene-induced gene expression changes in the pathway of Cyclins and Cell Cycle Regulation are similar between the KO and WT groups, except for CDKN1A and WEE1, which are significantly upregulated only in the KO groupFold changeCCNA1CCNA2CCNB1CCNB2CCNE2CDK1CDKN1AWEE1
Genes (8): CCNA1, CCNA2, CCNB1, CCNB2, CCNE2, CDK1, CDKN1A, WEE1
